Gene lists read by software from the paper's tables and supplementary files (Rummagene). Names were converted to human gene symbols, whatever the organism studied; row order is not kept.

Genes (14): BOP1 CSN1S1 CSN3 HSF1 MROH1 ODAM PAEP RUFY3 SHARPIN SLC39A4 SULT1E1 TMPRSS11D TONSL VPS28
Column: 12711_2017_344_MOESM3_ESM.docx-0-Top_variant_gene
Caption: Confidence intervals of these regions were defined as described in the Methods section. Thus, **3**  Additional file 3: Table S3. Description of the pleiotropic QTL regions detected in within-breed (MON, NOR, or HOL) or multi-breed (Multi) analyses

Genes (16): BOP1 CSN1S1 CSN2 CSN3 HSF1 MROH1 ODAM PAEP RUFY3 SHARPIN SLC39A4 SLC52A1 SULT1E1 TMPRSS11D TONSL VPS28
Column: 12711_2017_344_MOESM3_ESM.docx-0-Top_genic_variant_gene

Genes (19): ABCG2 ALPL ANKH APBB2 FDPS GCK GDF6 HERC3 LARS2 MGST1 NDP PADI2 PCDH7 POLD2 PTGER4 SEL1L3 SLC37A1 SPAG1 TBC1D22A
Column: 12711_2017_344_MOESM4_ESM.docx-0-Top_variant_gene
Caption: Confidence intervals of these regions were defined as described in the Methods section. Thus, 3**4**  Additional file 4: Table S4. Description of other significant QTL regions detected in within-breed (MON, NOR, or HOL) or multi-breed (Multi) analyses

Genes (29): ABCG2 ALPL ANKH APBB2 BRI3BP CDC42EP2 DHX15 FDPS GCK GDF6 GPAT4 HERC3 LARS2 MGST1 MROH2B NDP OSGEPL1 PADI2 PCDH7 PICALM PMS1 POLD2 PTGER4 SEL1L3 SEPSECS SLC37A1 SLIT2 SPAG1 TBC1D22A
Column: 12711_2017_344_MOESM4_ESM.docx-0-Top_genic_variant_gene

Paper: PMC5604355
